Gene lists read by software from the paper's tables and supplementary files (Rummagene). Names were converted to human gene symbols, whatever the organism studied; row order is not kept.

Genes (1100): A2M, AAAS, AACS, AARS1, AASDHPPT, ABCA10, ABCE1, ABCF1, ABCF3, ABHD11, ABHD14B, ABTB2, ACAA1, ACADVL, ACAT1, ACLY, ACO2, ACOT7, ACOX1, ACSL3, ACTA2, ACTB, ACTC1, ACTG1, ACTL6A, ACTN1, ACTN4, ACTR1B, ACTR2, ACTR3, ADCY10, ADD2, ADK, ADNP, ADRM1, ADSL, ADSS2, AFG3L2, AFP, AGR2, AHCY, AHNAK, AHSA1, AHSG, AIFM1, AIMP1, AIMP2, AK1, AK2, AKAP13, AKR1A1, AKR7A2, ALAD, ALB, ALDH16A1, ALDH1A3, ALDH2, ALDH4A1, ALDH7A1, ALDH9A1, ALDOA, ALDOC, ANKRD26, ANKRD36C, ANP32A, ANP32B, ANXA11, ANXA2, ANXA3, ANXA4, ANXA5, ANXA6, ANXA7, AP1B1, AP1G1, AP1S1, AP2A1, APEH, APEX1, APMAP, APOE, APOL2, ARCN1, ARF3, ARF4, ARF5, ARFGAP3, ARHGAP1, ARHGDIA, ARHGDIB, ARHGEF2, ARMC10, ARPC1B, ARPC2, ARPC3, ARPC4, ARVCF, ASNS, ASS1, ATAD3A, ATG3, ATIC, ATP13A1, ATP1A1, ATP1B1, ATP2A2, ATP2A3, ATP5F1A, ATP5F1B, ATP5F1C, ATP5F1D, ATP5PB, ATP5PD, ATP5PO, ATP6V0A4, ATP6V0D1, ATP6V1A, ATP6V1B1, ATP6V1B2, ATP6V1E1, ATP6V1E2, ATP6V1H, B4GALT5, BAIAP2, BAX, BCAM, BCAP31, BCAS1, BCAT2, BLTP3A, BLVRA, BLVRB, BPNT1, BTF3, BUB3, BZW2, C1QBP, C3, C4A, CACYBP, CALR, CALU, CAND1, CANT1, CANX, CAP1, CAPN1, CAPN2, CAPNS1, CAPS, CAPZA1, CAPZA2, CAPZB, CARS1, CAT, CBR3, CCAR2, CCDC112, CCDC144A, CCDC183, CCDC88A, CCT2, CCT3, CCT4, CCT5, CCT6A, CCT7, CCT8, CDC37, CDC42, CDK1, CFL1, CHCHD3, CHMP2A, CIAPIN1, CKAP4, CLIC1, CLPX, CMPK1, CNBP, CNDP2, CNOT12, CNPY2, COMP, COMT, COPA, COPB1, COPB2, COPE, COPG1, COPG2, COQ9, CORO1A, CORO1B, COX4I1, CPNE1, CPNE3, CPPED1, CPS1, CPT1A, CRIP2, CRNKL1, CROCC, CROCC2, CRYZ, CS, CSDE1, CSE1L, CSNK2A1, CSRP1, CTBP1, CTNNA1, CTNND1, CTPS1, CTSA, CTSD, CTSZ, CTTN, CUL4B, CYB5R3, CYC1, CYFIP1, CYRIB, DAG1, DARS1, DBNL, DCPS, DCXR, DDAH1, DDB1, DDOST, DDX1, DDX17, DDX21, DDX27, DDX39A, DDX39B, DDX3X, DDX42, DDX46, DDX5, DDX6, DECR1, DHCR24, DHCR7, DHRS2, DHTKD1, DHX15, DHX16, DHX30, DHX9, DLAT, DLD, DLST, DNAH9, DNAJA1, DNAJA2, DNAJB1, DNAJC7, DNM1, DNM1L, DNM2, DNPEP, DOCK2, DPP3, DPP9, DRG1, DSP, DSTN, DTYMK, DYNC1H1, DYNC1I2, ECH1, ECHS1, ECI1, EEF1B2, EEF1D, EEF1G, EEF2, EFTUD2, EHD1, EIF2AK4, EIF2B1, EIF2B3, EIF2S1, EIF2S2, EIF2S3, EIF3A, EIF3B, EIF3C, EIF3CL, EIF3E, EIF3F, EIF3H, EIF3I, EIF3L, EIF3M, EIF4A1, EIF4A3, EIF4B, EIF4G1, EIF4G2, EIF4H, EIF5, EIF5AL1, EIF6, ENO1, EPHX1, EPRS1, EPS15, EPS8L1, EPS8L2, ERBB2, ERBIN, ERMP1, ERP29, ERP44, ESYT1, ESYT2, ETF1, ETFA, ETFB, ETHE1, EWSR1, EXOSC9, EZR, FAF1, FAM184A, FAM91A1, FARSB, FASN, FASTKD4, FAT4, FBP1, FBP2, FDPS, FEN1, FH, FKBP3, FKBP4, FLG, FLNB, FMR1, FUBP1, FUBP3, FXR1, G3BP1, G6PD, GALE, GALK1, GANAB, GAPDH, GART, GC, GDI1, GDI2, GDPD3, GFAP, GFM1, GFPT1, GFUS, GGCT, GLO1, GLUD1, GM2A, GMPPB, GMPR2, GMPS, GNA13, GNAI2, GNAI3, GNAS, GNB1, GNB2, GNL1, GOLGA2, GOT1, GOT2, GPD1L, GPD2, GPHN, GPI, GPRIN3, GPS1, GRB7, GRHPR, GSN, GSPT1, GSPT2, GSR, GSS, GSTK1, GSTM3, GSTO1, GTF2I, GYS1, H1-3, H1-4, H2BC11, H2BC14, H2BC15, H2BC18, H2BC26, H2BC5, H3-5, HADH, HADHA, HADHB, HARS1, HDAC1, HDGF, HDLBP, HEATR3, HERC5, HIBADH, HID1, HK1, HK2, HMCN1, HMGB1, HMOX2, HNRNPA1, HNRNPA2B1, HNRNPAB, HNRNPC, HNRNPD, HNRNPF, HNRNPH1, HNRNPH3, HNRNPK, HNRNPL, HNRNPM, HNRNPR, HNRNPU, HNRNPUL1, HNRNPUL2, HRNR, HSD17B10, HSP90AA1, HSP90AB1, HSP90B1, HSPA1A, HSPA2, HSPA4, HSPA4L, HSPA5, HSPA8, HSPA9, HSPB1, HSPBP1, HSPD1, HSPH1, HYOU1, IARS1, IARS2, IBA57, IDH1, IDH2, IDH3A, IDH3G, ILF2, IMMT, IMPDH1, IMPDH2, IPO4, IPO5, IPO7, IPO8, IPO9, IQGAP1, ITIH1, ITIH2, ITIH3, ITPRID2, IVD, IVL, KDM6A, KDM8, KHSRP, KIAA1671, KIF5A, KIF5B, KIN, KIT, KPNA2, KPNB1, KRT1, KRT10, KRT12, KRT14, KRT16, KRT18, KRT19, KRT2, KRT4, KRT5, KRT6A, KRT6B, KRT7, KRT72, KRT8, KRT80, KRT9, KTN1, LACTB2, LAMB4, LAMC1, LANCL1, LAP3, LARS1, LASP1, LCP1, LDHA, LDHB, LETM1, LGALS3BP, LIMA1, LINGO3, LLGL2, LMAN2, LMNA, LMNB1, LMO7, LOC102724023, LONP1, LPCAT1, LRRC59, LRRFIP1, LTA4H, LTF, LUC7L2, MACF1, MACROD1, MAP3K10, MAP3K12, MAPDA, MAPK1, MAPK3, MAPRE1, MAT2A, MATR3, MBP, MCCC1, MCCC2, MCM2, MCM3, MCM4, MCM5, MCM7, MDH1, MDH2, MDN1, ME1, MEMO1, MICAL1, MID1, MKI67, MLEC, MMAB, MMP8, MORC4, MOS, MRPL17, MRPL18, MRPL39, MRPL44, MRPS22, MRPS28, MT-CO2, MTA2, MTAP, MTCH2, MTDH, MTHFD1, MTHFD2, MTREX, MVP, MYH14, MYH9, MYL12B, MYL6, MYO1C, NAA15, NAA25, NAA50, NACA, NAGK, NAMPT, NANS, NAP1L1, NAP1L4, NAPA, NAPRT, NARS1, NASP, NAXE, NCBP1, NCKAP1, NCOR1, NDRG1, NDUFA13, NDUFB10, NDUFB11, NDUFB7, NDUFS1, NDUFS3, NDUFS7, NDUFS8, NDUFV1, NHERF1, NHERF2, NHLRC2, NIBAN2, NIN, NIPSNAP2, NIT1, NIT2, NME1, NOC2L, NOLC1, NOMO1, NONO, NOSIP, NPEPPS, NPLOC4, NPM1, NQO1, NRAP, NRAS, NSDHL, NSF, NSUN2, NTF3, NUCLEOLIN, NUDC, NUDCD2, NUDT5, NUP93, NVL, OAT, OGDH, OLA1, OPA1, OSBP, OTUB1, OXSR1, P4HA1, P4HB, PA2G4, PABPC1, PAFAH1B1, PAFAH1B3, PAICS, PARK7, PARP1, PASD1, PATJ, PAXX, PC, PCBP1, PCBP2, PCLO, PCNA, PCYT1B, PCYT2, PDCD6IP, PDHA1, PDHB, PDIA3, PDIA4, PDIA6, PDLIM1, PDXDC1, PDXK, PEDS1-UBE2V1, PEPD, PFKFB2, PFKL, PFKM, PFKP, PGAM5, PGD, PGK1, PGLS, PGM1, PGM2, PGM3, PGP, PGRMC1, PHB1, PHB2, PHGDH, PIGT, PIN1, PITPNA, PKLR, PKM, PLCE1, PLEC, PLIN3, PLOD3, PLS3, PMPCB, PMVK, PNP, POLD1, POLDIP2, POLR2E, POP7, POR, PPA1, PPA2, PPCS, PPIA, PPIB, PPIF, PPM1G, PPP1CA, PPP1CB, PPP1CC, PPP2R1A, PPP4R3A, PPP5C, PPP6C, PPT1, PRDX1, PRDX2, PRDX3, PRDX4, PRDX5, PRDX6, PREP, PRKAR2A, PRKCD, PRKCSH, PRMT1, PRPF40A, PRPF6, PRPF8, PRSS1, PRSS2, PSMA1, PSMA2, PSMA3, PSMA4, PSMA5, PSMA6, PSMA7, PSMA8, PSMB2, PSMB3, PSMB4, PSMB5, PSMB6, PSMC1, PSMC2, PSMC4, PSMC5, PSMC6, PSMD1, PSMD11, PSMD12, PSMD13, PSMD14, PSMD2, PSMD3, PSMD4, PSMD6, PSMD7, PSME1, PSME2, PSME3, PSPC1, PTBP1, PTGES2, PTGES3, PTPA, PURA, PYCR1, PYCR2, PYGB, QPRT, RAB10, RAB11B, RAB13, RAB14, RAB18, RAB1A, RAB1B, RAB21, RAB25, RAB35, RAB3D, RAB5A, RAB5B, RAB5C, RAB6A, RAB7A, RAB8A, RAC1, RAC2, RACK1, RAE1, RALA, RALB, RAN, RANBP1, RAP1A, RAP1B, RARS1, RBBP4, RBBP6, RBBP7, RBM25, RBM39, RCC1, RCC2, RDH11, RDH13, RDX, REEP5, RGS10, RHBDL3, RHOA, RHOC, RHOG, RHPN2, RIMBP3, RNF114, RNF213, RNH1, RNPEP, RPA1, RPL10, RPL10A, RPL11, RPL12, RPL13, RPL13A, RPL14, RPL15, RPL18, RPL19, RPL21, RPL22, RPL23, RPL23A, RPL24, RPL26, RPL27, RPL27A, RPL29, RPL3, RPL31, RPL34, RPL4, RPL5, RPL6, RPL7, RPL7A, RPL8, RPL9, RPLP0, RPN1, RPN2, RPRD1B, RPS10, RPS11, RPS13, RPS14, RPS15A, RPS16, RPS18, RPS19, RPS2, RPS20, RPS25, RPS27A, RPS3, RPS3A, RPS4X, RPS5, RPS6, RPS6KA5, RPS8, RPS9, RPSA, RRBP1, RRM1, RTCA, RTF2, RTN3, RTRAF, RUVBL1, RUVBL2, RYR1, SAR1A, SARNP, SBDS, SBF2, SCAMP3, SCARB2, SCIN, SCO2, SDF2L1, SDHA, SDHB, SEC13, SEC22B, SEC23A, SEC23B, SEC24C, SEC31A, SELENBP1, SEPTIN11, SEPTIN14, SEPTIN9, SERBP1, SF3A1, SF3B2, SF3B3, SFN, SFPQ, SFXN1, SH3GLB2, SHMT2, SHROOM3, SLC1A5, SLC25A10, SLC25A12, SLC25A13, SLC25A3, SLC25A5, SLC25A6, SLC2A1, SLC3A2, SLC7A5, SMARCA5, SMS, SND1, SNRPA, SNRPD2, SNX6, SORT1, SPR, SQSTM1, SRI, SRM, SRP14, SRPRA, SRPRB, SRRM2, SRRT, SRSF1, SRSF2, SRSF3, SRSF4, SRSF6, SRSF7, SSB, SSBP1, SSR3, SSRP1, ST13, ST18, STARD10, STAT1, STAT3, STIP1, STK24, STMN1, STOM, STOML2, STRAP, STUB1, SUCLG1, SUCLG2, SUGT1, SULT1A1, SUMF2, SURF4, SUSD2, SYAP1, SYNCRIP, SYNE2, SYNGR2, TACO1, TAGLN2, TALDO1, TARDBP, TARS1, TBCB, TBCD, TCEA1, TCEA2, TCP1, TDRD5, TES, TEX264, TFRC, THADA, THEM6, THOP1, TIMM44, TIMM50, TIPRL, TKT, TMCO1, TMED10, TMED4, TMED9, TMEM109, TMPO, TNPO1, TNPO2, TOMM20, TOMM70, TPD52, TPD52L2, TPI1, TPM1, TPM3, TPM4, TPT1, TRAP1, TRAPPC3, TRIM28, TRIP11, TTLL12, TTN, TUBA1A, TUBA1B, TUBA1C, TUBA4A, TUBB, TUBB2B, TUBB4B, TUFM, TWF1, TXNDC5, TXNL1, TXNRD1, U2AF2, UAP1L1, UBA1, UBA2, UBE2M, UBE2N, UBE2NL, UBE2V2, UFD1, UFL1, UGDH, UGP2, UNC13D, UNC45A, UPF1, UQCRC1, UQCRC2, USO1, USP14, USP5, USP7, VAPA, VAPB, VARS1, VARS2, VASP, VCL, VCP, VDAC1, VDAC2, VDAC3, VPS26A, VPS29, VPS33A, VPS35, WASHC5, WBP11, WDR1, WDR43, WNT1, WWP1, XPO1, XPO5, XPOT, XRCC5, XRCC6, XRN2, YARS1, YBX1, YWHAB, YWHAE, YWHAG, YWHAH, YWHAQ, YWHAZ, ZFP3, ZNF318, ZNF407
Column: IJO-57-01-0087-Supplementary_Data2.xlsx-Table_SI-Unnamed_1
Caption: isotope labelling of amino acids in culture (SILAC) SPPLAT methodology is schematically outlined in **Fig. S1**

Genes (75): ABCD4, ALCAM, ANXA1, ANXA4, APOA4, APOH, ATP1B1, BCAM, BCAP31, BSG, CA12, CCN1, CD55, CD58, CDH5, CEMIP2, CPM, CS, DDR1, DSG2, EGFR, ELFN2, ENPP1, ENTPD2, EPHA2, ERP29, ERP44, F11R, FAT1, GC, GNAO1, HLA-E, ICOSLG, IGSF3, IGSF8, IL1RAP, ITGA1, ITGA2, ITGA3, ITGAV, ITGB1, ITGB5, KLRG2, L1CAM, LSR, MPZL1, NECTIN2, NOTCH2, OCLN, PIGT, PLG, PLXNA1, PLXNB2, PLXND1, PROCR, PTPRF, PTPRK, PVR, REEP5, RUSF1, SCARB1, SERPINA7, SERPINF1, SLC44A2, SLC5A6, SMPDL3B, ST14, TFRC, THBS1, TLN1, TMED4, TMPRSS4, TPBG, VASN, VTCN1
Column: ijo-57-01-0087.nxml--Gene_symbol
Caption: integrins, plexins, cell adhesion molecules and proteins from the Ig superfamily are shown in **Table I**  Proteins from replicate SPPLAT experimentsTFRCITGAVBCAMATP1B1PLXNB2F11RIGSF3CPMIGSF8IGHG3ANXA4CSREEP5CA12MPZL1EGFRHLA-EVTCN1IGHG2OCLNSCARB1KLRG2ITGB5DSG2PTPRFTMED4ITGB1L1CAMITGA2ERP29PVRL2SMPDL3BANXA1BSGPVRCYR61ICOSLGCDH5ALCAMERP44PIGTCD55IL1RAPCD58PROCRAPOHTMPRSS4SLC44A2GNAO1PTPRKGCSLC5A6APOA4SERPINF1TPBGST14VASNC16orf58ENTPD2BCAP31CD97TLN1FAT1LSREPHA2ITGA3ITGA1ELFN2ENPP1SERPINA7DDR1ABCD4PLXNA1THBS1NOTCH2PLGTMEM2PLXND1

Genes (318): A2M, ABCD4, ACAA2, ACACB, ACP1, ACSS2, ACTR1B, ADAM10, ADH7, AFG3L2, AHNAK, ALDH1A3, ALDH7A1, ALK, ANKRD36C, ANP32B, ANXA1, ANXA4, ANXA7, AP3M1, APEH, APOA4, APOH, ARF5, ARHGEF2, ATP1B1, ATP5PD, ATP6V1B2, ATP6V1H, ATRN, BCAM, BCAP31, BCS1L, BST2, C3, CA12, CAD, CALR, CAMK2G, CAPN2, CAPNS1, CARM1, CASP14, CCDC6, CD46, CD55, CD58, CDC37, CDH5, CELSR2, CEMIP2, CHCHD3, CLPX, CLU, CNP, COMT, CPD, CPM, CRABP2, CRYAB, CSNK2A1, CTBP1, CTSA, CUL4B, CYB5R1, CYC1, CYFIP1, DAG1, DARS1, DDB1, DDR1, DIAPH1, DNAJA1, DNAJA3, DNAJC10, DNAJC11, DNM1L, DPP3, DSC2, DSG2, DYNC1H1, ECE1, ECI1, EEF1A1, EEF1D, EFTUD2, EGFR, EHD2, EIF3B, EIF4B, EIF4H, EIF6, ELFN2, EML6, ENPP1, ENTPD2, EPB41L1, EPHA2, EPHB3, EPHB4, ERBB2, ERBB3, ERMP1, ERP29, ERP44, ETFB, F11R, FAM120A, FIS1, FLG, FLII, FLNA, FLNB, FN1, FXR1, G3BP1, GALE, GALK2, GET4, GHDC, GLG1, GM2A, GNAO1, GRHL2, GSR, GSTM3, HARS1, HDAC2, HEXB, HID1, HLA-E, HNRNPD, HNRNPL, HSDL2, IDI1, IGF2R, IGSF3, IGSF8, IL1RAP, ITGA1, ITGA2, ITGA3, ITGAV, ITGB1, ITGB5, KHDRBS1, KLRG2, KPNA3, KRT3, L1CAM, LAMB4, LMNA, LMNB2, LNPEP, LPCAT1, LTA4H, LYPD3, LYPLA1, LYPLAL1, M6PR, MACF1, MAP2K1, MAPK3, MARCKSL1, MPZL1, MPZL2, MRPL1, MRPL16, MRPL17, MRPL19, MRPL2, MRPL24, MRPL30, MRPL37, MRPL45, MRPL9, MRPS7, MYH1, NAPA, NBPF3, NDUFS3, NEBL, NEO1, NHERF1, NHERF2, NIPSNAP1, NIPSNAP2, NOTCH2, NPLOC4, NTN4, NUP155, NUP210, OCLN, PAK4, PCDH1, PCLO, PGM1, PHGDH, PIGR, PIGT, PIP, PLG, PLIN3, PLXNA1, PLXNB2, PLXND1, PMVK, POLD1, POTEE, PPA2, PPIF, PREB, PRKDC, PRMT5, PRNP, PROCR, PRPF19, PRPF8, PSMA7, PSMB2, PSMB8, PSPC1, PTCD3, PTGFRN, PTPN11, PTPRF, PTPRK, PUF60, PURA, PVR, PXDN, PYGB, PZP, RAB11B, RAB13, RAB14, RAB27B, RAB2A, RABL3, RAD23B, RAP1B, RAPGEF1, RBM14, RBP3, RDH10, REEP5, RGL1, RHEB, RHOB, RHOC, RNF213, RPL27, RPL35, RPL36, RPS14, RPS16, RPS6, RRAS2, RTN3, RUSF1, SCARB1, SCEL, SCIN, SEC31A, SERBP1, SERPINA1, SERPINA7, SERPINC1, SERPINF1, SET, SGPL1, SIGLEC6, SKIC3, SLC25A24, SLC25A4, SLC44A2, SLC5A6, SMPDL3B, SNRNP200, SOD1, SORT1, SPINT1, SPINT2, SPTAN1, ST14, STAT1, STRAP, STXBP1, SUMF2, SYNE1, TARS1, TECR, TFRC, TGM3, THBS1, TIMM21, TLN1, TMED2, TMED4, TMEM70, TMPRSS4, TMX1, TOP2B, TPBG, TPP2, TRAP1, TRIM21, TRIM3, TSR1, TWF1, TYMP, UAP1L1, UBE2L3, UPF2, VASN, VTCN1, VTN, ZFP42
Column: IJO-57-01-0087-Supplementary_Data3.xlsx-TABLE_SII-Unnamed_1
Caption: isotope labelling of amino acids in culture (SILAC) SPPLAT methodology is schematically outlined in **Fig. S1**

Genes (442): AAAS, ABI3, ACACA, ACIN1, ACTA1, ACTBL2, ACTG1, ACTL6A, ACTR2, ACTR3, AHCTF1, AHNAK, ALYREF, ANXA2, ANXA5, APBB2, APOA1, ARPC1B, ARPC2, ARPC3, ATAD2, ATAD3A, ATP5F1A, BAZ1A, BAZ1B, BAZ2A, BMS1, BPTF, BRIX1, BUB3, BYSL, CAMK2G, CAPZA1, CAPZA2, CAPZB, CBX3, CBX5, CCDC59, CDK13, CDT1, CENPB, CENPK, CHCHD3, CHD4, CHMP2B, CHTOP, CLEC19A, CLTC, CNOT12, CORO1B, CPSF1, CPSF3, CPSF7, CRACR2B, CROCC, CROCC2, CSNK1A1, CSNK2A1, CSNK2B, CSTF1, CTTN, CWC15, CYP2B6, CYTH2, DCD, DDX17, DDX18, DDX21, DDX39B, DDX3X, DDX47, DDX5, DDX56, DECR1, DEK, DERL1, DHRS2, DHX9, DKC1, DOCK5, DSP, EBNA1BP2, EFL1, EIF2S1, EIF4A3, EIF6, ELAVL1, EMD, EMG1, ENOX1, EPPK1, EPRS1, ERBB2, EVC2, EVPL, EXOSC1, EXOSC2, EXOSC4, EXOSC5, EXOSC6, EZR, FASN, FBL, FBLL1, FIP1L1, FLNB, FSD2, FUS, G3BP1, GAPDH, GAR1, GLYR1, GNL3, GOLGA6L22, GRB7, GTPBP4, H1-0, H1-3, H1-5, H2AC14, H2AZ2, H2BC15, H2BC21, H3-3B, H4C1, HDAC1, HEATR1, HECW2, HNRNPA0, HNRNPA1, HNRNPA2B1, HNRNPA3, HNRNPAB, HNRNPC, HNRNPCL4, HNRNPD, HNRNPDL, HNRNPF, HNRNPH1, HNRNPH2, HNRNPH3, HNRNPK, HNRNPL, HNRNPM, HNRNPR, HNRNPU, HNRNPUL2, HP1BP3, HSPA1B, HSPA5, HSPA6, HSPA8, HSPA9, HSPB1, HSPD1, IDH2, IK, ILF2, ILF3, IMP4, IMPACT, INTS1, ITPRID2, JUP, KDM2A, KHDRBS1, KRR1, KRT18, LGALS3BP, LMNA, LMNB1, LMNB2, LOC102724594, LOC102725191, LRRN4, MACROH2A1, MAFF, MAIP1, MATR3, MCCC1, MCCC2, MCM3AP, MDC1, MEI4, MIER1, MIF, MKI67, MLF2, MPRIP, MRTO4, MTA2, MTCH2, MTFR1L, MYBBP1A, MYH14, MYH9, MYO16, MYO5B, MYO5C, NCOA5, NDUFAF7, NGDN, NIFK, NOC4L, NOL11, NOL7, NONO, NOP16, NOP56, NOP58, NPM1, NRIP2, NUDT16L1, NUDT21, NUMA1, NUP153, NUP188, NUP205, NUP210, NUP214, NUP35, NUP37, NUP43, NUP54, NUP62, NUP85, NXF1, OR5AP2, OR6C75, PABPC1, PABPN1, PAK1IP1, PBRM1, PC, PCBP1, PCBP2, PCCA, PCCB, PCDH15, PCMT1, PDCD11, PDIK1L, PDS5B, PES1, PGAM5, PHIP, PICK1, PLEC, PNO1, POF1B, POLR1A, POLR1C, POLR2A, POLR2C, POLR2E, PPAN-P2RY11, PPL, PPP1CB, PPP1CC, PPP1R9A, PRC1, PRDX1, PRKDC, PROX2, PRPF19, PRPF4, PRPF8, PSIP1, PSPC1, PTBP1, PTCHD4, PUM3, RAB1B, RAE1, RALY, RAN, RANBP2, RANGAP1, RBBP7, RBM14, RBM39, RBM8A, RBMX, RBMXL1, RCC1, RCL1, RFX7, RGPD3, RHOF, RNPS1, ROBO1, RPF2, RPL10A, RPL11, RPL13, RPL13A, RPL14, RPL15, RPL17, RPL18, RPL18A, RPL19, RPL21, RPL23A, RPL24, RPL26, RPL29, RPL3, RPL30, RPL4, RPL5, RPL6, RPL7, RPL7A, RPL7L1, RPL8, RPL9, RPLP0, RPS11, RPS2, RPS3, RPS3A, RPS4X, RPS5, RPS6, RPS7, RPS8, RPS9, RREB1, RRP1, RRP15, RRP8, RRP9, RRS1, RSL1D1, RSL24D1, RUVBL1, RUVBL2, SAP18, SEC13, SEC16A, SEH1L, SENP3, SF3A2, SF3A3, SF3B1, SF3B3, SF3B4, SFPQ, SFXN1, SGSM2, SLC25A1, SLC25A12, SLC25A13, SLC25A3, SLC25A5, SLC25A6, SLC2A1, SMARCA4, SMARCC2, SMARCE1, SMC1A, SMC3, SMCHD1, SMNDC1, SMU1, SNRNP200, SNRNP40, SNRPA, SNRPA1, SNRPB2, SNRPN, SON, SPTAN1, SPTBN1, SPTBN2, SQOR, SRRM2, SRSF1, SRSF10, SRSF2, SRSF3, SRSF6, SRSF7, SRSF9, SUN5, SUPT20HL2, SUPT6H, SYNCRIP, TAB3, TARDBP, TARS2, TASOR, TCF20, TCOF1, TF, TFAM, TFAP2C, TFAP2D, THOC2, THOC6, THOC7, TJP1, TMEM120B, TMEM43, TMPO, TNRC6C, TOP2A, TOP2B, TP53BP1, TPR, TRA2A, TRA2B, TRPS1, TTN, TUBA1B, TUBA1C, TUBB, TUBB4B, TUFM, U2AF2, UBB, UQCRC2, URB1, USP17L10, USP39, USP6NL, UTP18, UTP20, VIRMA, WDR12, WDR18, WDR43, XRCC6, XRN2, YBX1, YEATS4, YLPM1, ZBED5, ZNF326, ZNF502, ZNF638
Column: IJO-57-01-0087-Supplementary_Data4.xlsx-TABLE_SIII-Unnamed_4
Caption: isotope labelling of amino acids in culture (SILAC) SPPLAT methodology is schematically outlined in **Fig. S1**

Paper: PMC7252456
